Source: Rummagene, which extracts columns of genes from supplementary tables. Genes are given as human symbols even where the study used another organism, and not in the table's order.

Genes (7): IL11, IL13, IL17A, IL34, IL4, IL6, TNFSF15
Column: 40001_2024_Article_1932.nxml-Table_1-Cytokine

Paper: PMC11184829
